Gene lists read by software from the paper's tables and supplementary files (Rummagene). Names were converted to human gene symbols, whatever the organism studied; row order is not kept.

Genes (6): EDAR, HP, HR, KL, SLC14A1, UPP1
Column: PA-9999-0.nxml--Unnamed_7

Paper: PMC9350391
